Paper: PMC4661680
Source: Rummagene, which extracts columns of genes from supplementary tables. Genes are given as human symbols even where the study used another organism, and not in the table's order.

Column: ijerph-12-14800.nxml--Number
Caption: Finally, we select View A as the standard for predicting cataracts. **Table 1**  Parameters for optical calculationD1D2D3D4D5D6D7D8D9D10D11D12
Genes (7): UBA7, MAB21L3, USE1, DIO3, CENPX, ACKR2, DIO2
